Paper: PMC13736983
Gene lists read by software from the paper's tables and supplementary files (Rummagene). Names were converted to human gene symbols, whatever the organism studied; row order is not kept.

Column: v1.xml-Table_1-Process
Genes (7): SIRT1, ULK1, TFAM, MFF, MAP1LC3A, OPA1, BCL2
